Paper: PMC3965613
Gene lists read by software from the paper's tables and supplementary files (Rummagene). Names were converted to human gene symbols, whatever the organism studied; row order is not kept.

Column: v1.xml-Table_1-NSAIDs
Genes (5): GDF15, TCEAL1, ATF4, ATF3, DDIT3
